Gene lists read by software from the paper's tables and supplementary files (Rummagene). Names were converted to human gene symbols, whatever the organism studied; row order is not kept.

Genes (82): SOCS1, STAT2, TLR7, IFIH1, OAS2, NOS2, TLR6, TYK2, CCR1, CCL13, CCL4L1, CXCL11, IFNA1, IL18BP, IRF7, TNFRSF13C, CD68, CCL3, IRF1, IFNL1, CCR2, IL13, IL10, TLR4, STAT1, HMBS, IL7, TLR2, IL12B, TLR9, CD14, TLR3, CCL11, MX1, OAS1, IL1B, IRF3, GAPDH, IL6, CCR3, IL17A, CCL1, CCR4, TNFRSF13B, HPRT1, CXCR3, CCL19, CCL24, TNF, CX3CR1, CXCL10, CXCL9, IL11, CCR7, IDO1, CCL2, IL12A, CCL20, CXCL2, CCL5, IL25, TNFRSF8, IL12RB2, STAT3, CCL7, JAK1, CX3CL1, IL27, STAT5B, SPP1, SOCS3, CXCL3, CCR5, XCL1, CCL8, IL4, TNFSF13, CD4, ZBP1, TLR5, STAT5A, IL9
Column: pone.0126843.s026.docx-0-GENE
Caption: interferons, type I interferon receptors, interleukins, cytokine receptors, interferon regulatory factors, and interferon-stimulated genes (**S1 Table**)  List of genes measured by Nanostring technology.(DOCX)  Click here for additional data file

Paper: PMC4436129
